Paper: PMC12214139
Gene lists read by software from the paper's tables and supplementary files (Rummagene). Names were converted to human gene symbols, whatever the organism studied; row order is not kept.

Column: 12672_2025_3050_MOESM12_ESM.xlsx-Sheet1-Table_S1_Selected_genes_from_three_machine_learning_methods
Genes (21): GATM, CCNA2, BIRC5, TOP2A, PCK1, PPARGC1A, SLC22A8, ZAP70, CEL, RIMKLA, MPPED2, CLDN10, EIF4EBP1, UCHL1, PEBP1, TFAP2A, BMP1, ANXA4, PLG, CAT, VWF

Column: 12672_2025_3050_MOESM12_ESM.xlsx-Sheet1-Unnamed_1
Genes (21): TFAP2A, UCHL1, CEL, PEPD, NUDT4, RIMKLA, PPARGC1A, CLDN10, PLG, MPPED2, TOP2A, BMP1, CCNA2, PCK1, CAT, LGALS1, PEBP1, SLC22A8, CA2, BIRC5, EIF4EBP1

Column: 12672_2025_3050_MOESM12_ESM.xlsx-Sheet1-Unnamed_2
Genes (19): ERBB2, SORT1, CEL, PCK1, CDH1, PEBP1, PPARGC1A, TREH, KRT19, EIF4EBP1, PLG, RIMKLA, CAT, GSTM3, GATM, RAP1GAP, BIRC5, MPPED2, TFAP2A

Column: 12672_2025_3050_MOESM13_ESM.xlsx-GOBP_top5_posneg-Table_S1_Correlation_between_MMCGs_expression_and_pathways_activity
Genes (11): CAT, CEL, PCK1, MPPED2, PLG, PPARGC1A, EIF4EBP1, BIRC5, RIMKLA, PEBP1, TFAP2A
